Paper: PMC11032666
Gene lists read by software from the paper's tables and supplementary files (Rummagene). Names were converted to human gene symbols, whatever the organism studied; row order is not kept.

Column: pgpm-17-149.nxml-Table_2-Gene
Genes (7): MT-ND1, MT-ND2, MT-ND3, MT-ND4, MT-ND5, MT-ND6, TWF1
